Paper: PMC8742817
Source: Rummagene, which extracts columns of genes from supplementary tables. Genes are given as human symbols even where the study used another organism, and not in the table's order.

Column: 401_2021_2395_MOESM2_ESM.xlsx-Sequencing-Gene
Caption: Supplementary file2 (XLSX 40 KB)
Genes (6): NF1, FUBP1, IDH2, CIC, IDH1, TP53
